Paper: PMC6224604
Source: Rummagene, which extracts columns of genes from supplementary tables. Genes are given as human symbols even where the study used another organism, and not in the table's order.

Column: mmc5.xlsx-Sheet1-Supplementary_Table_S4_Potential_negative_loop_regulators_of_MITF
Caption: regulation, we analyzed all known predicted and validated MITF regulators using Ingenuity Pathway Analysis (**Table S4**)  Table S4. Potential Negative-Loop Regulators of MITF, Related to Figure 4
Genes (25): VSX2, HDAC10, GPNMB, MC1R, CYSLTR2, ERBB2, TCF4, FGF2, CEBPD, IFNG, MAPK1, KIT, POU3F2, NOTCH1, WNT5A, PIAS3, RBPJ, LYN, TGFB1, INPP5D, GLI2, HSPB8, PDE4D, POU5F1, BHLHE40

Column: mmc5.xlsx-Sheet1-Unnamed_3
Caption: regulation, we analyzed all known predicted and validated MITF regulators using Ingenuity Pathway Analysis (**Table S4**)  Table S4. Potential Negative-Loop Regulators of MITF, Related to Figure 4
Genes (16): PDE4D, MC1R, INPP5D, GPNMB, PIAS3, WNT5A, NOTCH1, CYSLTR2, TCF4, KIT, POU3F2, GLI2, POU5F1, TGFB1, CEBPD, MAPK1

Column: mmc2.xls-genes-Table_S1_Differential_genes_upon_cAMP_activation
Caption: See also Figure S2 and **Tables S1**  Table S1. Differential Genes upon cAMP Activation, Related to Figure 2
Genes (811): MED12L, COPS3, KIF23, H3C2, ABHD17B, TCEAL1, RPA2, MKRN2, PHEX, ANAPC15, KLF5, ARID1B, RNF6, OSGIN1, PDZRN3, AK3, CITED2, REV3L, PSMC1, PPARGC1A, PLPP4, FEM1B, SLU7, KIF4A, XPA, UBE2S, H2AC4, INTS12, YEATS4, ST7, COPS2, PDIK1L, PHLDB2, ZNF316, ZWINT, ACVR2A, LMO4, PIGW, MASTL, VPS37B, FAM111B, DNAJC9, MAPRE2, LTF, CLEC2B, SMPD1, RPS6KA5, RNPS1, C19orf47, CDC6, CENPO, PNPT1, LRRC1, JAGN1, RFC5, HTN3, ASH2L, IL20RB, SGCD, HMGN2, SNRNP48, BUB3, ZNF777, H2AC16, LIMS1, PELI1, RAD51AP1, TES, FHL3, DNTTIP2, NUS1, GABRB2, TAF5L, TLR4, NDC80, KIF15, NUBP1, PPP1R15B, CELF2, ZNF639, H2BC17, PDE4B, FIGNL1, SIRT1, FEN1, PDE3A, STS, PSMG3, RNF7, MAF, PTRHD1, HNRNPDL, NXT2, ZSCAN21, SASH1, UTP15, TMEM222, ATF1, RADX, PSMD9, ORC6, PWWP3B, SNX24, MCC, OSGIN2, CCDC50, KPNA1, ZNF622, MRPL42, FBXO36, SRSF2, RGS1, PIP4P1, PMF1, H2BC9, DCLRE1B, PCLAF, ZHX2, CHSY1, SLC25A17, SNRPC, DDX39A, EIF3B, FRMD5, CLCN3, FOXO1, H3C11, EAPP, SLC25A32, CDC45, TK1, ALDH9A1, ARL6IP6, GALNT1, THOC6, PTBP2, IFITM10, OPA1, FUNDC2, H2AC8, CFL2, ETS1, ZZZ3, CDC40, USP1, ANLN, CDC7, MANSC4, MARK2, FXN, GNAZ, CDH4, CNTF, PIK3R3, RIOK1, FAM133B, GPATCH11, POLE, C9orf72, PTBP1, STXBP5, KHSRP, IRS2, ABHD10, NAMPT, H3-5, OOSP2, VAMP7, TDG, ANKRD13A, HMGB2, RELL1, BUB1B, BCL7B, DIAPH3, PANX1, CSGALNACT2, PSMD12, H3-3B, ADAMTS17, PDCL3, BTD, USP50, PAIP1, FLACC1, DMAC2L, CKAP2L, IL1RAPL1, FKBP5, LRAT, KIF11, PSMD11, ARHGAP31, SLC35E3, SEC14L2, NCAPG, SMURF1, HEXIM1, SLC25A44, PLPPR4, VRK1, KCNAB1, KIF22, HMOX1, HNRNPUL1, SFXN5, RBBP9, KPNA5, MOB4, FECH, IGF1, FST, MARCHF7, PI4K2B, SSX2IP, SLC7A5, OMG, H3C15, CHRAC1, SH3BP4, PRPS1, VEZT, TMCC2, COMMD2, TBX3, TBXAS1, HIVEP2, PRXL2C, DHX9, H2BC12, SEMA6A, GNL2, FANCA, SP2, TIMM10, MEPCE, TMPO, ZNF43, MAPK6, PSMD14, ARID5B, E2F6, ZDHHC20, DNASE2B, RNF138, DEPDC1B, C8orf33, SPC25, MTMR2, SIRAL1, CCDC47, CHCHD7, NCEH1, GSR, FSTL5, HNRNPAB, ALG1, RFC3, ROPN1L, RRM1, POP1, FBXO30, PELI2, PAXIP1, NEDD4, POLR1F, NCAPG2, CCT6B, SRSF6, RAE1, MAPK8, ZNHIT3, POP7, GINS3, SEL1L2, RCOR3, CENPU, DTL, HSPE1-MOB4, CEP128, PLK4, H2AC14, OTUD1, EXOG, DUSP14, GINS4, PRIM1, AREL1, ALG13, ZKSCAN2, FRMD4B, FUS, MRPL47, SLCO4A1, DESI2, POU3F1, TIMP3, PBK, RNF144A, NOL10, DRC5, ZNF227, TMEM87A, SEMA3C, EWSR1, H4C8, H4C5, H3C1, FOS, LANCL2, TMX1, DCTN6, HBS1L, SPRY3, GHR, CXorf38, SIPA1L2, SHCBP1, NXF1, MRS2, BTBD3, PTS, RRP15, STIL, CLN6, TMTC3, ALKBH3, ADNP2, ALYREF, TBC1D15, UTP11, ARPP19, CA8, ALKBH4, SEMA6D, MCPH1, CCNA2, CCDC150, BMAL2, GPATCH2, ARHGAP42, SASS6, CHN2, POLR3C, LRRC4C, ING3, PSMD6, PUS7L, CLRN2, HAUS2, RNF115, ARHGAP20, ARHGAP18, API5, MRRF, ZNF26, THRAP3, VMA12, EMB, SENP2, NOP58, MAD2L1, AP4E1, PTPN1, GLRX2, RCBTB2, KPNB1, LGALS8, KRTAP19-1, H2BC11, MYBL2, BORCS7, CDH19, RAD18, SSRP1, CLDN34, ZNF18, ZNF92, BLOC1S2, MINAR1, FIGN, DDIAS, CPEB2, ANKH, OXSR1, CLK3, EID3, PRC1, SAFB2, ORC1, ONECUT2, CDC42SE2, DHFR, SPIRE1, DNM3, RBM8A, SLC36A4, CYB5R2, SLC25A26, ADRM1, STAG1, KBTBD8, MZT1, BLOC1S6, PARD3, NCAPH, IGFBP3, SLC12A2, SKA3, DKC1, STK17B, LTV1, SACK1D, TGFBRAP1, OR7A5, POLE3, KIF20B, NSUN3, ZFP36L2, SLC7A2, CENPP, DDX3X, PSMB2, PPIF, INSM1, HNRNPCL3, FAM168B, MUC7, ZEB2, STX11, MAL2, TRAF3, ALCAM, KLHL15, KIF26B, ARHGAP11B, CHIC2, RASSF8, SUPT16H, CTDSPL2, SLC20A1, CNOT7, ENY2, ERCC6, NT5C3A, GCLM, LIN9, SLC25A10, DNAJC3, PCGF5, RAB36, PSMC3, ST3GAL1, PLAA, ETV1, HERC3, DCK, PAG1, RHOB, TFDP1, JMY, AKAP7, ZBTB1, CADM1, MATN2, RORB, SFMBT2, GTF2F2, TOR1A, RIPK2, DGCR8, TOR1AIP1, SOX5, SAFB, ZNF511, NFIL3, USP13, IFIT3, CENPN, RABGGTB, ATP1B3, H2AC15, TWIST1, GCLC, USP38, BIRC5, TOPBP1, LINS1, NCAPH2, ZBTB43, NPLOC4, ZNF385D, MTFR2, H3C7, RIPK1, ABCB10, MEF2C, PGBD1, BNIP2, NET1, SOCS6, DUSP15, MACROH2A1, SMARCB1, H2AC25, MAGEA12, MYNN, AMACR, FAM217B, MORC1, CALML4, RAB15, NAP1L3, P2RX4, LPAR6, SYT14, FANCI, MCUB, TTF1, AURKB, RHBDD2, BNC2, DCUN1D2, MYLIP, PPP3CC, KIF18A, ARHGAP21, NRP2, FBXO21, EPHA3, AP1S3, RTKN2, GPAT3, ASF1B, YTHDF2, TMEM128, NUP210, CTLA4, ANKRD28, ID2, TFDP2, TYMS, RPS6KB1, CBX5, MACO1, ZMAT3, SCN5A, HIP1R, ZCCHC10, SRRM1, H2BC5, SKA1, CTCF, METAP2, CISD2, FRMD4A, RAN, PDE4D, METTL17, BTN2A1, TOPORS, GRM1, RAB2A, H2AC18, DUSP1, MTMR6, EPC2, CHMP1B, EPC1, SHC4, HS3ST1, RAPGEF5, SLC25A16, LYN, HSPA13, AADAT, EXOSC8, RBM25, PIK3R1, ZBTB39, RBMX, SUMO3, RBM22, RBM3, CHAMP1, UFL1, RNF19B, BCL2L11, GFOD1, OTUD3, CDH11, FHOD3, BPNT2, TOMM20, CTNNAL1, CCP110, EIF2S1, MKI67, ATAD2, FBXL3, CORO2B, PRMT1, BTBD9, CCNE2, LCOR, FAM204A, PDZD8, NLGN3, BCLAF1, SUV39H1, ECT2, SRR, MOB1A, RBBP8, FBXO5, GCNT2, ALX1, PLOD2, CHTOP, H2AC19, CDCA2, GGH, TPH1, SLC20A2, CCDC171, H2AZ2, TMEM9B, MAPK1IP1L, EPHX4, NDUFB9, EIF5, PALLD, NSFL1C, POGLUT3, KRR1, TMEM176B, CNBP, FOXM1, MAPRE1, IL6ST, ARRDC4, SPCS3, CCL23, VBP1, CDC25C, POLR3F, INTS7, ZNHIT6, PARL, CDCA8, FYCO1, PCNA, CGRRF1, ASAH2B, GYPC, SGO1, THEM4, NCBP2AS2, SKA2, PSMC5, SPPL2A, SPAG17, CRISPLD1, SLCO5A1, SLCO1C1, H2AC11, CDKN2AIP, METTL25, UBE2T, LEP, GDPD5, H2AX, PSTK, PSMD7, SLAIN1, HNRNPA1L2, UBR7, BRD2, CPSF7, RBM48, USP6NL, STAM, RRM2, RORA, CDC73, PBDC1, RPL7L1, KCTD9, IL1RAP, MAP3K2, ITGA6, HPS4, PDSS1, WLS, DAZAP2, SLC30A1, GPR3, STMN1, VAPA, ZNF432, CLP1, MMP16, STIM2, CDK1, NUF2, PI15, ZFP91, H2AZ1, ASF1A, H4C3, GRPR, RNF125, SLAMF6, PGGT1B, PPP6C, TMX4, USP16, CDC42EP3, CSDE1, CERK, SPDL1, DUSP10, RGS2, NUP93, RND3, NANOG, IGSF3, ABHD13, HAS2, DNAJB12, WDR43, KCNN2, MPDU1, H3C13, RANBP9, SERPINB8, MARCHF5, BLTP3B, CTSC, EZH2, LRP12, KIN, CTSO, PRKAR2B, ZNF425, PHF14, CSNK2A2, SNRPB, SETBP1, GPC4, E2F7, ALG14, KAT2B, SLC2A11, GABRA3, COQ2, CENPW, ARL4A, ANAPC10, L2HGDH, NR4A2, CKS1B, MTX3, FAM76B, KBTBD2, TNFRSF19, PSPC1, KITLG, STX6, HTN1, TCERG1, DDAH1, ARHGAP19, PRKAR2A, EXOSC9, H2AC13, CIRBP, CDKN2C, NRIP1, RNF4, BCOR, ERCC6L, ZNF85, EGLN1, ATG12, TM4SF18, LARP7, AKAP6, IGSF11, NEFL, ZRANB1, BZW2, PRKRA, CALCR, CYLD, RAB21, MXD1, EPS8, PCDH17, SSX1, TRMO, SC5D, MMP8, ZSWIM6, GNPDA2, AMIGO2, TMEM200B, NBN, GCH1, RNF144B, GALNT3

Column: mmc2.xls-genes-Unnamed_1
Caption: See also Figure S2 and **Tables S1**  Table S1. Differential Genes upon cAMP Activation, Related to Figure 2
Genes (989): PIAS3, PTPN13, PTPRN2, ACTN2, SLC33A1, YPEL5, DOK4, PHF21A, SLC48A1, CASP8, DET1, ZFP57, KANSL1L, RABL2A, STOX2, ZKSCAN3, COA6, TMEM260, GCOM1, DEXI, SBF2, LMAN2L, MAGED4, CTDSP1, CEPT1, CCDC93, FBXL4, CAP2, XYLT1, TSGA10, SPEF2, PIK3C2B, LEMD2, FNTA, EDEM2, BTN3A1, RALGDS, CAT, CAMK2N1, PEX11A, INPP1, ZDHHC16, PCNX1, SOX12, CHORDC1, DIRAS1, DCP2, SMIM8, PSENEN, PTMS, TBC1D24, TMEM120A, SANBR, SP1, SPATA7, SMO, ACOT13, ELP4, INPPL1, HSF1, DOT1L, PLXNA3, L3MBTL3, PIKFYVE, SYT5, RFX3, MAGED2, CC2D2A, BTN3A2, DZIP3, MMP15, GTF2I, VCL, MSH5, NBR1, GALNT7, PPID, VIPAS39, PPARA, TIMM17B, VANGL2, MLKL, KRABD2, PDCD4, FOXN2, ANKRD39, PNLIPRP3, ECI2, NSDHL, SAMD1, KIF21A, PER3, AZIN2, METTL27, NFS1, TRDMT1, PNKD, TCEANC2, ZNF32, MINDY2, COASY, CALM3, SLC25A12, OSBPL2, KIZ, VLDLR, PDS5A, SLC38A9, IKBKB, HMGCL, KLF15, ENTPD4, ZNF594, TCTN1, PFDN6, TDP1, KCTD1, MBD5, FBXO44, FAM111A, GAS2, LPCAT1, RELB, CSTB, SLC6A17, STEAP1, MITD1, ZMYM4, PABPC5, BMP2K, CMC4, MOGS, CFAP46, CLDND1, TMEM106A, LIMK1, BICRAL, ZCCHC8, TRMT1L, TFB1M, ADARB1, DOCK11, MFSD1, RFTN2, FRA10AC1, FANCL, KMT2C, NFATC1, HPS3, STRADA, MYT1, METAP1D, SLC17A5, ATP13A2, ILK, MED20, KHDC4, ST3GAL5, SLC25A27, RBL2, SLF2, ZBED8, PIGF, DRAM2, FBH1, MAGI2, FAM227A, SIN3A, SMARCAL1, OGT, SH3PXD2B, ASTN2, URB1, E2F5, ATF2, YY1, HOXA13, TMSB10, PRPF3, PIM2, TLCD1, MPP2, SCAI, PPIC, C19orf44, MSL1, CAMKMT, CREBL2, CEP19, DCLK1, HDAC6, LRATD2, SUPT20H, APOL2, FRMD3, STX10, KDELR3, NXN, THRA, KDM6B, HSPBAP1, SERINC2, TOMM7, FMNL2, ETV5, GPX8, USP48, PTPN14, SPOCK1, APPBP2, MED21, KIF6, PTGR1, CELF1, MORN4, FOCAD, AJUBA, EFHC1, TOB2, ABHD18, HECTD3, RAB5B, NBPF14, CFAP263, CIAO1, RPS6KA2, NAPEPLD, STOM, THADA, NOD1, SCYL1, FCHSD2, WDR77, PRR14, FGF12, BRWD3, RALGAPB, THAP2, NINL, ZCCHC2, TP53, SALL2, SYNGR2, HES1, PLCB3, ANP32A, SOS1, PDE3B, GPR157, MAGED4B, SAMD13, PRKAB2, SDSL, MIA3, ASNS, GGT7, ANKEF1, FBXL2, MCEE, WDR59, TRIP10, EPHX2, RARG, TULP3, ENGASE, GRIN2B, BBS10, SPAG16, ZNF397, LOC389831, RALGAPA2, FASN, HEMK2, SLC35B3, LSM14B, SLC4A7, HDAC11, AIDA, GABARAPL2, INTS3, PHC1, LIX1L, DHFR2, EIF4A2, IRX3, USP21, DIP2A, HMG20A, RAB6A, MYL6, MVD, BIVM-ERCC5, BICDL1, ZMYND8, ARHGEF10, KLK9, ARMC10, RXRB, SPATA6, TMEM107, STX16, BCAT1, PYCR1, PRMT2, TAP1, PTPN12, L1CAM, AP2A2, SERP1, RCCD1, RUFY1, ETNK1, TRNT1, GOLPH3L, HTATIP2, SIPA1L3, WDHD1, PDP1, CRYZ, TNFAIP8, ATXN1, SPTLC2, DCP1B, MAPDA, AARS1, NUMB, PNPLA3, TMEM138, GUCY1B1, COPA, NFE2L3, TMTC2, ZFC3H1, FAM114A1, ZBTB7B, TIPE1, CCDC14, MIDN, GSAP, ACSS2, VPS8, ODF2, PTGR2, RRBP1, TAF4, TBCK, MYO18A, MDFIC, MICAL1, MIGA1, C20orf96, CDCA7, SLC43A1, POT1, ELMO2, STPG1, METTL15, IFT38, TTC9C, TTC39B, KLHL13, GLIS3, RIPOR1, SLC5A3, EDA2R, FYB1, CWC25, DYNC1LI2, TMEM68, C1orf174, LEF1, SLC50A1, SNX27, ECD, LRRC4B, ATP6V0A1, TRIM5, SEMA4B, RPE, CHURC1-FNTB, NAGK, NBEA, COG5, MSRB2, FBXO22, DBN1, SIX4, LDB1, CACNA1H, PRKACB, DOK5, BCORL1, SPICE1, TFAP2C, DNAL4, TDRKH, EFNA3, EDEM3, CAVIN1, SLC39A10, TUBGCP4, ACLY, FBXO3, HEATR5A, FAM161A, PAPSS2, TEX13A, USO1, PPP4R3B, CD200, HSD17B4, TLR6, SPTSSB, MYO9A, HOXD13, ZNF512, HIKESHI, AKR1A1, CTDSP2, TBC1D2B, ENTHD1, COPB2, SPACA9, EMC2, DENND10, TYW2, GDPD1, EYA4, CBY1, WARS1, TPRG1L, BTG2, SEC22B, UBN2, DDX17, AKAP3, HSPB1, CCM2, NMRK1, PXMP4, SESN1, RPGRIP1L, TTLL1, INSR, TPM4, PCMTD1, GJA3, NPIPB5, YEATS2, SLC24A5, COPZ1, UBE4B, GABBR1, TSLP, XPO7, SLC19A3, IRS4, KCTD21, HIBCH, TRMT44, AFMID, FAM117B, IMPDH1, FBXO10, IFT81, TEX15, STAT2, BMP4, ACCS, DEPTOR, POFUT3, ACYP1, STAM2, PHF24, CBS, SV2B, DPAGT1, PTPRG, SIM2, CAMKK2, GMPPA, DPY19L4, YPEL3, EPOR, COL4A5, NPIPB3, PLPBP, MINK1, GAREM2, RNF213, MTSS1, ERBB3, QTGAL, POU2F1, BRWD1, SUPT3H, PLEC, ACTN1, STYXL1, RHBDD1, TSC1, DHCR7, TP53BP1, REEP6, NUP43, NEK7, ACSL3, PARS2, RTCA, STAU2, SLC16A13, MOB3A, IL16, GPALPP1, LENG8, NEMP1, CDK2AP2, GART, SHANK2, MAPT, CDHR1, HSPA1A, CREB1, HEY1, FTL, P4HA2, BIN3, WDR72, SOS2, SIRT5, EZH1, ESRP1, NCR3LG1, GLT8D1, NPIPB4, GFPT2, OMA1, MOCOS, DNAI3, CEBPZOS, UBE2L6, PIR, ABHD6, SLC46A3, APAF1, S100PBP, LACTB, SIN3B, ELMOD3, RNF14, CHTF8, ZNF749, TUBE1, TRMT9B, BCL9, ARSK, FGD1, SHISA5, ST8SIA1, SMIM11, CDIN1, CEP41, ZNF337, DMTF1, OAS1, PREPL, CCL28, RBMS2, SPG11, STAT6, SLFN12, DBT, SSPN, SFXN3, VKORC1L1, DFFA, GARNL3, AGTRAP, PCSK9, PPOX, IFTAP, RNFT1, NPRL3, ANXA4, PCOLCE2, RABL2B, CLIP2, TASOR, ATP9A, ELOVL6, CFDP1, CTPS2, SLC40A1, THSD7A, FAM156B, TBC1D14, MSL3, ERICH2, CYSTM1, ISCU, PDLIM5, HMBOX1, FIRRM, TPP2, TRMT1, GALK2, PRRC2A, GCA, DNAAF11, NIPSNAP1, ZNF577, ABCB5, CASC3, C11orf24, ATG4C, CCDC117, EZR, PRKCI, MKS1, ATP2B4, NDRG3, ARMC9, LRSAM1, WDR19, ZNF391, SPRED2, DNAJC19, SEC16A, TAF1, ITGB5, BKGD, ABHD17C, PPP1R9B, PDE9A, FOXO4, XPOT, FKBP4, RAB3A, STAT5B, TNFAIP1, IFI16, IFT80, PHF6, MATCAP2, HOXB9, KIAA1549L, MEF2D, CEMIP, EMX2, ARLN, ENPP5, TTI1, IFT27, RNF214, PANK1, LARS1, LMBR1L, MYO10, CNPPD1, SKAP2, MAOA, MEN1, FERMT1, LPCAT4, ZNF280D, CIAO2A, YIF1A, H1-0, BHLHE40, AS3MT, GCN1, EPG5, SEMA6C, METTL3, NR2C2AP, PARP8, CCDC90B, CABIN1, TM2D1, SPSB1, MRNIP, ANOS1, PABPC1L, PARP14, WBP2, XYLB, IAH1, PEX1, NFYB, TBL1X, PTCH1, DDIT4L, DEFA5, MANBA, SERPINH1, SIRT3, BBX, STK3, PIP5K1B, PSPH, CNOT6, MPI, CDC14A, SCN3B, TAF6, TBCA, RGS10, FBXO16, DDIT4, SLC25A43, KIFAP3, KIAA1328, SLC2A10, RPAP1, ACSS1, SENP7, GSDME, NBAS, STIP1, DENND2D, CERCAM, ZNF449, DLG1, TBC1D5, HUWE1, YPEL2, SERHL2, CMBL, SUV39H2, FRYL, STK38, PLCG2, FN3K, TSEN2, LRRC3, MT1HL1, DENND4A, ANKRD27, DLL1, FAM120A, TMEM150A, COQ10A, NTN5, XPC, NEK6, B4GALT2, SNUPN, RAB6B, ESR2, METTL2B, UBQLN4, GPR137B, TARBP1, SEPTIN4, IGF2BP3, EXOC4, CDKL2, CDKL5, PLCB1, BTN3A3, CCNG2, AHSA1, FAXDC2, TPD52L2, HNRNPH3, LIFR, UBTF, SLC25A20, TIAM2, OPTN, MAF1, P3H1, DYNC1I2, RBKS, EFCAB7, NOC3L, SH3D19, PRUNE2, KDM1B, IL12RB2, TAFA2, CYP27A1, CYBRD1, CREB3L2, METTL4, METTL21A, ZSCAN30, BAG3, PTPRZ1, PAK1, IFT20, COMMD6, HPGDS, ATXN2, LMLN, NLK, ZNF518B, LONRF1, DZIP1, VAMP4, TTLL5, ACAD11, ASPA, MID1IP1, GTF2E2, TSPAN31, EHMT1, RHOXF1, FAM86B1, AP3M2, IRF2, CDC42BPB, MAST1, MMAB, HERC4, STRBP, CORO2A, BBS9, SMUG1, ALDH1L2, DUSP22, ANKS1A, PAPOLG, WDR27, FMO4, THAP6, ZDHHC23, FOXK2, EOMES, AGO3, RABEPK, TMEM45A, LZTFL1, RSRP1, SLX4IP, CD46, ZNF717, BRD3, SWI5, PLEKHH1, CLNS1A, TMEM106B, IMMP2L, TMEM50B, FBXW8, MARF1, RAB3C, POLD4, GRIP1, BIVM, IL10RB, TMEM165, NR6A1, NREP, MRE11, FBXL20, C2orf42, ADSS2, CARD8, BRCA1, RBM4B, ZNF852, HSPH1, PYGO2, DALRD3, RBPMS, ARMCX3, CCDC142, DYNLL1, NPHP3, INTS13, TRIP11, NPIPB11, MAP4, PARD3B, PGAP2, TBC1D10A, SMARCC2, PMS1, SP4, UST, GJA1, AKAP8L, IL6R, POLR3GL, STT3A, ZNF70, ZNF610, P4HA1, NAV2, SLMAP, TMEM219, MOSPD2, SLC2A13, ITSN1, TTBK2, PARP4, DUSP18, MEGF9, SPATA18, ATF7IP, STEAP2, NRDC, TSPAN12, TIMMDC1, NUDT13, HSDL2, HOXB6, RNF170, MRAS, ADCY6, AFDN, KIAA0319L, RNF181, DLGAP3, STEAP1B, MYADM, ARHGEF25, ZDHHC14, ACBD4, NPC1, ABI2, CDH1, DNER, SLITRK5, NBEAL2, ATPSCKMT, MGAT4A, SATB1, MBOAT1, ATOSB, OSGEPL1, MRPL34, EHD4, ANKIB1, ZYX, LYPLAL1, ZNF841, TMEM44, TGFB1I1, MAVS, FAM117A, ANAPC7, TAS2R14, TMLHE, MPP3, POLB, CCT4, CNN2, ZMYM3, PCED1A, LYRM7, PLD1, TBC1D8B, PRAME, PARP9, PIP5K1C, LDAH, SLC35A1, MTIF3, SND1, LONRF3, ZNF827, PCLO, HNMT, DNAH6, PAQR4, PUS10, IFT172, TYR, NBEAL1, ATRN, ARL17B, SPIN3, WDSUB1, SNX33, VRK3, ZCCHC7, DPH5, CECR2, RSPH3, FNTB, SUGP2, CKAP5, HSD17B7, METTL2A, PATJ, LSS, TMEM87B
